Paper: PMC4311391
Gene lists read by software from the paper's tables and supplementary files (Rummagene). Names were converted to human gene symbols, whatever the organism studied; row order is not kept.

Column: CG-15-469.nxml--Gene
Caption: **1**  Genes associated with hepatocellular carcinoma identified by next generation sequencingADAR1ADAR2ADCY2AMPHARID1AARID1BARID2ATMAXIN1C18orf34CACNA2D4CCNG1CDH8CDK14CNTN2COL11A1CSMD3CTNNB1DMXL1DSEELLELMO1EPS15ERRFI1FAM5CFLNAHOXA1IGSF10IRF2JAK1JAK2KHDRBS2LRP1BMLL3NEK8NFE2L2NLRP1P62(DCTN4)PARP4PAX5PROKR2RPS6KA3RTL1SAMD9LSLC10A1SPAG17ST18TMEM2TMEM35TP53TRRAPVCAM1WWP1ZIC3ZNF226ZNF717
Genes (55): ADAR ADARB1 ADCY2 AMPH ARID1A ARID1B ARID2 ATM AXIN1 BRINP3 CACNA2D4 CCDC178 CCNG1 CDH8 CDK14 CEMIP2 CNTN2 COL11A1 CSMD3 CTNNB1 DMXL1 DSE ELL ELMO1 EPS15 ERRFI1 FLNA HOXA1 IGSF10 IRF2 JAK1 JAK2 KHDRBS2 KMT2C LRP1B NEK8 NFE2L2 NLRP1 PARP4 PAX5 PROKR2 RPS6KA3 RTL1 SAMD9L SLC10A1 SPAG17 ST18 TMEM35A TP53 TRRAP VCAM1 WWP1 ZIC3 ZNF226 ZNF717
